Source: Rummagene, which extracts columns of genes from supplementary tables. Genes are given as human symbols even where the study used another organism, and not in the table's order.

Genes (160): TBP, USP3, STK25, SMAD3, GAB2, UBE2N, SHB, EIF1B, POLR3C, PTPN6, CBL, SHC1, POLR2K, SYK, MED31, BCAR1, CCNC, TAF8, MED10, GDF5, JAK3, PDCD10, MED25, MCM10, SLX1B, MAP2K7, MED28, TNFRSF10A, UBE2U, COL4A1, CASP10, ATXN7L3, CTNND1, RBBP7, PTPN1, MEN1, POP4, GATAD2B, MSN, BLNK, STRIP2, MED13L, MID1, SIN3A, NFKB2, RBP1, PLCG2, MED27, DSC1, POLR2F, ENG, TCP1, MED15, KIT, CCT8, CDC20, IRS1, ADRM1, MBD2, CCT6A, PAAF1, MED7, VAV1, SIKE1, MAP4K1, IRS2, PI3, SETD1A, PIK3R1, RPAP2, SRC, ABRAXAS1, IGF1R, STK24, TGFBR2, CTTNBP2NL, DDX20, SNRPD2, INPP5D, SH3BP2, NCOA1, JAK2, TNFRSF1A, UBOX5, UBE2W, COP1, SOCS1, ITK, PLCG1, PSMD4, EFTUD2, GEMIN6, PSMD10, MTA1, SUPT3H, CTTNBP2, KRT1, TAF1, USP14, UBE2V1, GAB1, TAF13, SLMAP, RNF185, UCHL5, RNF167, CHTF18, RPP25, EZR, DCAF11, ARHGDIA, SNRPD1, MED26, CDT1, BRMS1, TRIM2, RPP21, INSR, TRAF3IP3, TAF11, IGBP1, PPP4C, MBD3L1, DTX3, LCP2, PPP2R1B, RARA, TRIM39, RNF114, INHBB, MED29, USP22, NAPA, TADA1, PAG1, KLF1, MOB4, BRMS1L, PTK2B, RNF125, GTF2F2, HCFC2, SH2B2, TRPC7, APC2, SAP30, RASA1, LYN, VAMP2, TAF15, STRIP1, MED9, FGFR1OP2, POLR2D, MED19, DTX3L, MED23, CDK19, TGFB2, MKRN3
Column: pone.0127968.s015.docx-0-Protein
Caption: that ~46% of the predicted 184 annotations could be supported by existing evidence (see **S2 Table**)  Predictions of GO and KEGG pathway annotations.For each protein, the ratio shows the number of significant partners (denominator) and the number of significant partners with the assigned GO/KEGG annotation (numerator). P-values were calculated by Fisher’s exact test based on the annotations of all significant partners for each protein.(DOCX)  Click here for additional data file

Paper: PMC4497646 (part 2 of 2)
